Paper: PMC11149331
Source: Rummagene, which extracts columns of genes from supplementary tables. Genes are given as human symbols even where the study used another organism, and not in the table's order.

Column: 13075_2024_3341_MOESM1_ESM.xlsx-79_ICGs-79_ICGs
Genes (79): ADORA2A, BTLA, BTN2A1, BTN2A2, BTN3A1, BTNL3, BTNL9, CD160, CD209, CD226, CD27, CD274, CD276, CD28, CD40, CD40LG, CD47, CD70, CD80, CD86, CD96, CEACAM1, CTLA4, HAVCR2, HLA-A, HLA-B, HLA-C, HLA-DMA, HLA-DMB, HLA-DOA, HLA-DOB, HLA-DPA1, HLA-DPB1, HLA-DQA1, HLA-DQB1, HLA-DRA, HLA-DRB1, HLA-DRB3, HLA-DRB4, HLA-DRB5, HLA-E, HLA-F, HLA-G, ICOS, ICOSLG, IDO1, KIR2DL1, KIR2DL2, KIR2DL3, KIR2DL4, KIR2DL5A, KIR2DL5B, KIR2DS1, KIR2DS2, KIR2DS3, KIR2DS4, KIR2DS5, KIR3DL1, KIR3DL2, KIR3DL3, KIR3DS1, LAG3, LGALS9, PDCD1, PDCD1LG2, PVR, SIRPA, TDO2, TIGIT, TNFRSF14, TNFRSF18, TNFRSF4, TNFRSF9, TNFSF14, TNFSF18, TNFSF4, TNFSF9, VSIR, VTCN1

Column: 13075_2024_3341_MOESM2_ESM.xlsx-391_DEPs-391_DEPs
Genes (322): ABCF1, ABHD12, ADD2, ADH1B, ADPGK, AGTRAP, AIFM2, ALG1, ANK1, AP2M1, APOL2, ARCN1, ARF1, ARF4, ARF6, ARPC1A, ASPN, ATP5MJ, ATP6V1C1, ATP6V1F, AZU1, BGN, BLVRB, BPGM, BPNT2, BRK1, BTD, C1GALT1, C1QBP, CD163, CD99, CHTOP, CNN2, COMMD3, COMMD4, COTL1, COX7A2, COXFA4, CPT2, CPVL, CRTAP, CRYL1, CTSD, CYP1B1, CYP51A1, DBN1, DCTN2, DDI2, DDX1, DDX21, DEGS1, DHRS1, DMTN, DNMBP, DPP7, DYNLT3, DYRK1B, DYSF, ECHDC3, EIF2A, EIF3M, EMC2, EPB41, ERAP2, ERGIC3, ERLEC1, EXOC4, EXOC7, EXOG, FABP4, FAF2, FAM114A2, FAM162A, FARP1, FBLL1, FBLN5, FCER1G, FGGY, FIS1, FKBP9, FMOD, FN3K, FNTA, FPR1, FUBP1, FUCA1, GAA, GALC, GALNT1, GATD3, GBA1, GCN1, GFM1, GFPT2, GGACT, GLOD4, GLT8D2, GLUL, GMDS, GMPR, GNG5, GNPDA1, GPD1, GRB2, GYS1, H1-0, H1-10, H1-2, H1-4, H1-5, H2BC5, H3-7, H3C15, H6PD, HBA1, HCLS1, HEXA, HLA-DMB, HLA-DPA1, HLA-DRA, HM13, HMBS, HNRNPA0, HNRNPF, HNRNPUL1, HPGD, HPSE, HSD17B11, HSD17B4, HSD3B7, HSPA12B, HSPG2, HYOU1, IAH1, ICAM1, IFIT2, IFIT5, IL4I1, ILF2, IMPDH2, INPP1, ITGA2B, ITGB5, KCTD12, KDSR, KMT2A, LARP1B, LIPE, LMAN1, LMF2, LPA, LRPPRC, LRRN1, LSS, LUM, LYPLA2, MARCKS, MCTS1, ME2, MFF, MGAT1, MOGS, MPC2, MPO, MRC2, MRPL13, MRPL22, MRPL24, MRPL38, MRPL44, MRPL49, MRPL51, MRPS2, MSR1, MTR, MYH14, NAA15, NADSYN1, NAGA, NAGK, NAGLU, NARS1, NDRG3, NDUFA12, NDUFA9, NDUFAF4, NDUFS3, NF2, NLN, NME3, NOMO3, NQO1, NT5DC2, NUDT21, OGFR, OGN, OSBP, P3H1, P3H3, P3H4, PA2G4, PABPC4, PAPSS1, PCK2, PDXDC1, PF4, PFDN5, PGM3, PKLR, PLCG2, PLD3, PLIN1, PLIN4, PLOD3, PLTP, PMM2, PMPCB, PNPO, POFUT2, POGLUT3, PON2, PPBP, PPP2R5C, PPT1, PRCP, PRDX2, PRDX4, PREP, PRKAG1, PRKDC, PRPF4, PSMB8, PTBP1, PTK7, PTRHD1, QPRT, RBBP9, RBFOX2, RENBP, RNF123, RPA1, RPA3, RPL18A, RPL26L1, RPN2, RTRAF, SAR1B, SCAMP3, SDF2, SDSL, SEC11C, SEC23A, SERPINA4, SERPINB1, SERPINB6, SETD7, SHOC2, SHROOM3, SLC25A13, SLC25A25, SLFN5, SMARCA5, SNAP29, SPCS1, SPCS3, SPON1, SPTBN1, SRP54, SRPRB, SSB, SSR4, STAT6, STEAP4, STIM1, STT3B, STUB1, SULT1A3, TBXAS1, THY1, TIMM13, TIMP1, TMCO1, TMED10, TMED3, TMED9, TMEM11, TMEM165, TMEM256, TMEM263, TNPO3, TOM1, TOMM5, TOR1A, TPM4, TPP1, TRIM23, TRNT1, TSLIG3B, TSNAX, TUBA1A, TUBB, TUBB2B, TUBB3, TXNDC17, UAP1L1, UBA6, UBAC1, UBE2G2, UBE2Z, UBLCP1, UFL1, UGGT1, UQCRB, VAMP7, VAPA, VPS26A, VPS33A, VPS35, VPS52, WDR82, WLS, XPOT

Column: 13075_2024_3341_MOESM4_ESM.xlsx-1070_DEGs-1070_DEGs
Genes (945): AARS1, ABCA1, ABCF1, ABHD5, ABI3, ABLIM3, ACP1, ACRBP, ACSL1, ACTG1, ADA, ADAM8, ADAR, ADGRE3, ADGRG1, ADGRG3, ADGRG5, ADIPOR1, ADISSP, ADM, ADRB2, AFG3L2, AGTPBP1, AKR1B1, AKR1C3, AKR7A2, ALAS2, ALCAM, ALDH9A1, ALDOC, ALKBH5, ALOX12, ALPK1, ALPP, AMY1C, ANKRD22, ANKRD9, ANPEP, ANTXR2, ANXA2, ANXA3, AP1M1, AP2A1, APMAP, APOBEC3A, APOBEC3G, APOBR, APRT, AQP10, AQP9, ARF3, ARHGAP21, ARHGAP26, ARHGAP9, ARHGEF18, ARHGEF3, ARID1A, ARID3A, ARK2C, ARL2BP, ASCL2, ASGR2, ASPRV1, ATG16L2, ATIC, ATOSB, ATP5F1A, ATP6AP1, ATP6V0E2, ATXN7L3, AUTS2, B4GALT5, BASP1, BATF2, BAZ1A, BAZ2B, BCL2A1, BCL3, BCL6, BEST1, BEX4, BHLHE40, BIRC2, BLOC1S4, BLOC1S6, BLZF1, BMP6, BNIP2, BNIP3L, BOP1, BPGM, BRAT1, BRD2, BRI3, C12orf57, C1RL, C1orf162, C3orf62, C5AR1, C6orf62, CA5B, CALM3, CANT1, CAPZA2, CARD11, CARD8, CASC3, CASP5, CAVIN2, CBL, CBLB, CBS, CCDC102A, CCL3L3, CCL4L2, CCL5, CCPG1, CCR7, CD160, CD2, CD247, CD3G, CD6, CD7, CD81, CD8A, CD96, CDA, CDC34, CDC37, CDC42SE1, CDKN1C, CEACAM1, CEBPD, CENPB, CEP19, CEP63, CFL1, CFLAR, CHD7, CHLSN, CHST12, CHSY1, CIB1, CIRBP, CKAP4, CLEC1B, CLEC4D, CLIC3, CLK4, CMTM2, CMTM6, CNDP2, CNOT11, CNOT2, CNPPD1, COA8, COMMD7, COP1, COPA, CORO1C, COTL1, COX17, CPA3, CPD, CREB5, CREBRF, CREG1, CRIP1, CRISPLD2, CRYZ, CSF1R, CSF3R, CTNNAL1, CTSA, CTSD, CTSW, CUTA, CUX1, CX3CR1, CXCL8, CXCR3, CXCR6, CXXC5, CYB5R4, CYBB, CYBC1, CYFIP2, CYP1B1, CYP27A1, CYP4F3, CYRIB, CYSTM1, DAPP1, DARS1, DCAF7, DCP2, DCTN4, DDX3X, DDX47, DENND2D, DENND3, DENND6A, DEXI, DGAT2, DGCR2, DHRS3, DIMT1, DIP2B, DIS3L, DMC1, DNAJA3, DNAJC8, DNLZ, DNMT1, DOCK11, DOCK8, DOK3, DPYD, DSC2, DTWD2, DUSP19, DYSF, E2F3, E4F1, EAF2, ECH1, ECHS1, EEF1G, EID2, EIF2AK2, EIF2AK4, EIF3F, EIF3G, EIF3H, EIF4A1, EIF4A3, EIF4EBP2, EMP3, ENDOD1, ENO1, ENOPH1, ENTPD1, EOMES, EPRS1, ERAP2, ERGIC2, ETS1, ETS2, EVI5, EVL, EXOSC10, EXTL3, EZR, F13A1, F5, FAM43A, FAM50A, FAM8A1, FASN, FBL, FBLN5, FCGBP, FCGR1A, FCGR3A, FCGR3B, FCMR, FEM1C, FGFBP2, FHIP2A, FKBP14, FLOT1, FMC1, FN3KRP, FOXN2, FRAT1, FURIN, FYB1, GABARAPL1, GALNT3, GCA, GDE1, GDI1, GEMIN4, GFOD1, GFUS, GIMAP1, GIMAP4, GIMAP5, GIMAP6, GK, GLG1, GLO1, GLOD4, GLRX5, GM2A, GMFG, GNA13, GNAI3, GNB2, GNG11, GNLY, GNPDA1, GPBP1, GPR146, GPR18, GPR183, GPSM3, GRINA, GSDMA, GSTP1, GTPBP6, GYG1, GZMA, GZMB, GZMH, GZMK, GZMM, H2AC18, H2AC20, H2AJ, H2BC21, H4C8, HAL, HAPSTR1, HAVCR2, HCFC1, HCST, HDAC1, HECA, HECW2, HIGD2A, HIRIP3, HK2, HK3, HLA-C, HLA-DMA, HLA-DMB, HLA-DPA1, HLA-DQA1, HLA-DRA, HLA-DRB3, HMGB2, HMGN1, HNRNPA0, HNRNPL, HNRNPM, HNRNPR, HOPX, HOXB2, HP, HPS6, HSD17B7, HSDL2, HSPA6, HTATIP2, HYCC2, ICAM2, ID2, IFIT2, IFIT5, IFNAR1, IFNGR2, IFRD1, IGF2BP2, IGFBP7, IKZF1, IL17RA, IL2RB, IL32, IL6R, IMP3, IMP4, INTS3, INTS8, INTS9, IQGAP1, IQSEC1, IRAG2, IRAK2, IRAK3, IRF2BPL, IRF8, IRS2, ITGA2B, ITGAM, ITGAX, ITGB3, ITGB5, ITGB7, ITM2A, ITPK1, ITPR3, IVNS1ABP, JAK2, JAM3, JAML, KANSL2, KAT6A, KCNJ15, KCNJ2, KCTD20, KIAA0319L, KIAA0408, KIAA0513, KIDINS220, KIR2DL3, KLHDC8B, KLHL2, KLHL22, KLRB1, KLRC1, KLRD1, KLRF1, KLRG1, KRTCAP2, LAG3, LAIR2, LAMTOR3, LCOR, LHFPL2, LILRA3, LILRA5, LITAF, LMNB1, LMOD3, LPAR2, LPAR5, LPIN1, LPXN, LRRC41, LRRFIP1, LRRK2, LSM2, LSMEM1, LTA, LY96, LYAR, M6PR, MAGT1, MAN2A2, MAP1LC3A, MAP2K4, MAP3K2, MAP4K1, MAP7D1, MAPK8IP1, MAPRE1, MARCKS, MAST3, MATK, MBD4, MBD6, MBNL1, MBOAT2, MBOAT7, MBTD1, MCEMP1, MCOLN1, MDH1, MDH2, MED13L, MED29, MEFV, MEGF9, MEPCE, MFN2, MFNG, MFSD1, MFSD11, MGAM, MICAL1, MICAL2, MIGA1, MIS18BP1, MKLN1, MMD, MME, MMP9, MPP1, MRPL18, MRPS6, MSL3, MSN, MSRB1, MSRB2, MTARC1, MTF1, MTHFS, MTMR3, MTPN, MTURN, MX2, MXD1, MXD4, MYC, MYL6, MYL9, MYO1F, MYO9B, NAB1, NABP1, NADK, NAT10, NBEAL2, NCALD, NCF2, NCF4, NCK1, NCKAP1L, NCOA4, NCR3, NDST1, NDUFA12, NDUFAF7, NDUFB3, NFE2L2, NFIL3, NFIX, NHERF1, NIBAN1, NIP7, NIT2, NKG7, NLRC4, NLRP12, NMI, NMT2, NOD2, NOL11, NOL7, NOP53, NPL, NPRL2, NRDC, NRGN, NSMF, NT5C2, NT5M, NUDC, NUMB, NUP214, NUP62, NXT1, OGA, OSBP, OSBPL5, OSBPL8, OSCAR, OSER1, P2RX1, PABPC4, PAFAH2, PAK1, PAN3, PANX2, PAPOLA, PARP1, PARP9, PCED1B, PCF11, PCID2, PCMTD1, PCNX1, PCTP, PDHB, PDXP, PDZD8, PELI1, PELI2, PFKFB3, PGD, PGLYRP1, PGS1, PHACTR4, PHC2, PHF21A, PIK3AP1, PIK3IP1, PILRA, PIM2, PINK1, PIP4P2, PISD, PJA2, PKM, PKN2, PLAAT3, PLAAT4, PLAC8, PLEK, PLEKHA1, PLEKHF1, PLIN4, PLPPR2, PLSCR3, PLXDC2, PNPLA2, POC1B, POLE3, POLR2G, PPBP, PPIG, PPP1R12A, PPP2R5A, PPP3R1, PPP4R1, PRAM1, PRDX3, PREX1, PRF1, PRKCH, PRKD2, PRNP, PROS1, PRRG4, PSAP, PSMB10, PSMB7, PSMC4, PSMG2, PSTPIP2, PTBP1, PTBP3, PTCD1, PTEN, PTGDR, PTGDS, PTGER2, PTGS1, PTGS2, PTPN4, PTPRC, PTPRCAP, PUF60, PVRIG, PXN, PYGL, PYHIN1, R3HDM4, RAB32, RAB33B, RAB35, RAB5C, RAB8B, RALB, RALBP1, RALGDS, RANGAP1, RAP2C, RASGRP1, RASSF7, RB1CC1, RBM14, RBM25, RBM38, RBP7, RCC2, REM2, REPS2, RERE, RESF1, REXO4, RFTN1, RGL2, RGL4, RGS2, RHEB, RHOB, RHOC, RNF10, RNF141, RNF144B, RNF149, RNF19B, RNF213, RNF216, RNF24, ROPN1L, RPA2, RPL12, RPL13A, RPL15, RPL22, RPL24, RPL27, RPL30, RPLP0, RPP21, RPS13, RPS14, RPS2, RPS4X, RPS5, RPUSD2, RRAGD, RTN3, RUBCNL, RUNX3, RUSF1, RXRA, RXYLT1, S100A10, S100A12, S100A8, SAE1, SAFB, SAMD3, SAMD9, SAMM50, SAT1, SBK1, SBNO2, SCGB1C1, SCRN1, SCYL2, SDHA, SEC61A1, SELL, SEMA3E, SEMA4A, SEMA4D, SERINC1, SERPINA1, SERPINB1, SERPING1, SERTAD2, SESN3, SF3A3, SF3B3, SH2D1A, SH2D1B, SH3BGRL2, SH3GLB1, SHISA5, SHOC2, SHROOM4, SHTN1, SIAH2, SIN3A, SIPA1L2, SIRPA, SIRPB1, SKAP1, SKAP2, SLAMF6, SLC16A3, SLC19A1, SLC22A15, SLC22A4, SLC25A22, SLC25A37, SLC25A5, SLC26A8, SLC27A3, SLC2A3, SLC2A8, SLC38A5, SLC40A1, SLC41A3, SLC45A3, SLC45A4, SLC5A8, SLC66A3, SLC6A8, SLC9A8, SLK, SLMAP, SLPI, SLU7, SMARCA4, SMCHD1, SMG7, SNRK, SNRPB, SNRPD3, SNRPF, SNX13, SORL1, SP3, SPAST, SPHK2, SPI1, SPOCK2, SQSTM1, SRBD1, SRF, SRPK1, SRRT, SRSF5, SRXN1, SSH2, SSTR2, ST3GAL6, ST6GALNAC2, ST6GALNAC4, ST8SIA4, STAT3, STAT4, STAT5A, STAT5B, STK3, STX10, STX11, STX3, STXBP2, SUMO2, SUMO3, SUN2, SUSD6, SYT11, TACC3, TAGLN2, TARP, TBC1D14, TBC1D31, TCF25, TDRD1, TENT5C, TFDP1, TGFA, TGFBR3, TGFBRAP1, TGOLN2, THAP11, THBS1, THEM6, TINF2, TIPE1, TJAP1, TKT, TLE3, TLE4, TLK1, TLN1, TLR1, TLR4, TLR5, TMCC2, TMCC3, TMED3, TMED4, TMEM121B, TMEM140, TMEM14B, TMEM14C, TMEM158, TMEM17, TMEM184B, TMEM203, TMEM230, TMEM71, TMEM88, TNF, TNFAIP2, TNFAIP6, TNFAIP8, TNFSF10, TNFSF13B, TNIP1, TOB1, TOMM40, TOPORS, TP53INP1, TRAFD1, TRANK1, TRAPPC6A, TREML1, TREML2, TRIB1, TRIM21, TRIM25, TRIM56, TRIP12, TRPM6, TSC22D4, TSPAN32, TSPAN9, TTC4, TUBA1B, TUBA1C, TUBB, TUBB1, TUT7, TXLNA, TXNDC12, UBALD2, UBAP1, UBE2N, UBE4A, UROS, USF1, USP15, USP49, UTP4, VAMP3, VCF1, VCPIP1, VIPR1, VNN1, VPS35, VPS9D1, WASF2, WDR18, WDR26, WDR54, WDR6, WIPF1, WSB1, XBP1, XK, XPO6, XRCC2, YARS1, YOD1, YPEL3, YPEL5, YWHAQ, ZBTB34, ZC3HAV1, ZC3HC1, ZDHHC17, ZDHHC18, ZFP36L2, ZFP90, ZMAT2, ZNF106, ZNF14, ZNF185, ZNF207, ZNF22, ZNF281, ZNF394, ZNF395, ZNF428, ZNF438, ZNF483, ZNF486, ZNF577, ZNF669, ZNF672, ZNF689, ZNFX1, ZSCAN18, ZSWIM6
